Paper: PMC5535931
Source: Rummagene, which extracts columns of genes from supplementary tables. Genes are given as human symbols even where the study used another organism, and not in the table's order.

Column: ijms-18-01440.nxml--Gene_Symbol
Caption: H4 (K20me2), eEF1A1 (K55me2), and ADT2 (also known as SLC25A5) (K51me3). (Table 3 and **Table 4**)  Summary of potential non-histone EZH2 enzymatic targetsSLC25A5CBX3EEF1A1EZH2SUZ12ALYREF
Genes (6): EZH2 CBX3 ALYREF EEF1A1 SLC25A5 SUZ12
